Paper: PMC13518310
Gene lists read by software from the paper's tables and supplementary files (Rummagene). Names were converted to human gene symbols, whatever the organism studied; row order is not kept.

Column: 41467_2026_76032_MOESM4_ESM.xlsx-Differential_protein-Gene_Name
Genes (1502): ENDOD1 ATG2B CA3 GINM1 PPP3CC PSMD11 WBP4 MFAP4 ELAVL4 SERPINB5 TIMP4 NGLY1 UBA3 SORD HMGB3 UBASH3B P4HA1 SLC17A7 RBM10 KDM1A KLK7 AFDN TAX1BP3 RPRD1B DDX46 PDE1B RAB27A LGALS9 COG4 PDLIM5 ANKMY2 CETP PCNP DNER LMCD1 CIAO3 HOOK1 SLITRK5 SEPSECS B4GALT4 LSM7 PSMD13 KLC4 F11R FGFR2 PTPN1 PLIN1 PALD1 VSTM2B HNRNPC COMMD1 PLEKHF2 CAV1 USP15 MYH2 ATP5MJ NPPC PLCB2 ULBP2 CDC42EP4 LRRC40 RELCH HK3 CPNE1 YLPM1 ITIH3 GP9 JAGN1 METTL26 CHSY1 SPCS3 B3GNT8 PQBP1 MRTO4 DNPH1 USP14 COMMD7 NAP1L4 RTCA PDLIM1 NIF3L1 ARFGAP2 COL4A1 DPP10 TCAF1 BLOC1S3 PMCH EIF3K PPP2R5E PNN EPB41 UNC45A CD36 UBFD1 STX4 PDZRN3 VTA1 RAP2A CASP6 ANKRD2 PLIN3 LPP CSF1 NCS1 OXSM BAX NRN1 PITHD1 RNPEP GGA1 HGH1 GATD1 CD44 MOXD1 OLFML2B CADM2 MARS1 SELENOH EMILIN2 FCGBP NUP155 C19orf12 ITFG1 UBE3A DRAP1 SLC25A3 SPIN4 CALR COX5A ABAT SERPINA3 PRRC2A GCFC2 THSD4 FAM177A1 AKAP17A ADAM28 BOD1L1 DCLK1 SAT2 NUMB TRDN DTNA SFTPD RECK AKT1 TMEM25 SLC22A6 WNT6 ITM2B ADK TMT1A MARK3 VTN CLASP1 MBNL1 SLC22A8 VPS33A STRIP2 MRPS26 LTF COX4I1 HBD PRKAR1A PIK3R1 DBI BLVRA STXBP6 FCN3 GRIA4 STK10 CNTN5 ATXN10 FOXO6 HPCAL4 PLPP3 ISG15 SPOCK1 TNS2 ABCE1 MUSTN1 HMGN1 PRL CDK6 SEMA4F RGMB PTRHD1 CADPS CYB5R1 CASQ2 BAG1 DAD1 B3GALNT1 MYL2 RAC3 PPL PLVAP EPN2 MERTK SLC2A1 NRXN1 QSOX2 STAG2 ITGB5 PPP6C MGST3 GAS7 GNAI1 PPA2 CD47 PPP2CA PFDN5 ANO6 PLCD4 NHSL2 KPNA4 IFI16 MARK2 PPIH ANK2 SNTB2 BBOX1 ANGPT1 LRRTM2 RBM6 DIPK1C B3GAT1 DCAF8 PSMG2 SSR1 SLC25A6 ADPRS CHMP1B GFRA3 SH3PXD2B WDR77 CTNNBL1 NUP210 CCP110 SLC5A6 CBLN2 ACADS MT-ATP6 COPS5 RAP1GDS1 APOL1 PGM2 NDUFV1 ANOS1 RILP DCAF11 PDE1A APOC1 KATNA1 ACY1 EMP3 LCP1 SPOCK2 ITGB4 PTGES3 FBXL8 ECHS1 ABI2 TPM2 IL4I1 RELT ADRM1 ZPR1 THYN1 NIT2 UBE2Z GNAQ DPP3 TUB ITPR1 ALDH18A1 CYSTM1 KDM3B SDHA DLG1 APOA1 EPHX1 PGM2L1 PHB1 ALDH3A2 LDB3 PDGFD TIGAR AHNAK HJURP SYT11 WIPF1 PALM2AKAP2 CLNS1A GP1BB ATP5PD ALDH1A1 TNNC1 BGN RNASET2 ECI1 CGREF1 PALLD PTMA NEDD8 HMOX1 TRMT2A KALRN CDKN2AIP EPHA7 COPZ2 PELP1 SEC14L4 SLC6A6 LNPK HSP90AA1 RTN4R NTN1 AIFM1 TYRO3 TRIOBP PTPRE SRRM1 ASPA CADM3 GMDS KIAA1217 HLA-DRA MCAM TPM3 CTTN SLC13A4 SVIL DNAJB4 CMYA5 APCS SRP54 SMARCA5 RPL18A VMA21 SORT1 SHFL ASTN1 FGFR1 RANBP2 SYT2 JMJD6 FOLR2 SERPINA1 COG2 TMX4 HM13 LRRK1 H2AC21 NSDHL ALDH4A1 CALB1 LXN TENM3 ANXA7 CSNK2B MMP17 NUP58 SDC2 AP3S1 TMOD1 MT-CO2 CCER2 AIFM3 LSM14A ACYP2 IDI1 ACAP2 CYB5A JAM2 ATP6V1G1 FABP3 FAM171A1 KLHL1 CZIB HMGA1 PSMD7 PDLIM4 LDHAL6B TNNT1 BST1 TACC1 RALGAPB OPLAH CYC1 UBXN1 ARHGAP35 SRR MAP3K4 TREML1 LPCAT3 KIF13A CHID1 SHTN1 ARHGAP12 ECI2 BDNF LAP3 DIPK2A ELOB ADSL FLOT1 NNT FAM234A LBP GFAP AOC3 MYL4 MYO1D SNAP25 CAST MYL3 VAV1 ST6GALNAC1 WARS1 GNG2 PLEKHA2 PLXDC1 NFYC NELL1 POFUT4 SERPINF2 TIA1 COPZ1 SEMA3G WAS PITPNC1 CYB5B BCL7A SARM1 AGO3 IMPA2 TPM1 H1-10 HTATSF1 ITIH4 CDH22 C11orf98 EIF2B2 CHMP4B CCDC80 LRP4 RP2 SMAP2 GBP2 CALML3 ALKBH5 SEMA4C TMOD3 ACAD8 CCDC88B BORCS5 PKLR PLCH1 SEC11A DCN BTF3 ATIC NAA20 ALDH9A1 ZNF638 EPHA4 IGSF1 SLC30A7 GABPA CCS HSPB7 ERH BORCS6 PMP2 MTMR12 TP53I11 WDR19 THEMIS2 MDGA1 CNOT9 NECAB2 THG1L PLEK2 CACNA2D2 MMP19 LIMCH1 TXLNA MBL2 APEH QPCTL LRTM2 RBM12 CDH18 MPST CLEC4M LRRC20 STX5 RBPJ CAPG FJX1 FN3K TRIR CCDC50 TM9SF3 CMPK2 PRRX1 ENOPH1 ARGLU1 APLP2 LRFN2 SUMO1 NUB1 NCK1 CD59 REXO2 GSR USP24 RBP3 LTN1 OLFM1 TMED2 CPSF1 PDE5A GPD1 CYP4X1 DHX36 MAP4K4 SPRYD7 SVIP TRAP1 GFUS BOLA2 CHD4 LRP2 CYGB COX6C ACTL6A MYOM2 FUT1 SNX4 CSMD2 SETD3 SEPTIN14 NTM ARPC5L USP10 ADAM11 RASA3 VWA5A DTYMK PGLYRP2 PKHD1L1 SLC7A11 AQR PIN1 SERPINB8 BAG2 NAGK PRPF6 MPDU1 MAPK1 ADAM12 RCSD1 NMI CA2 SORBS1 GCLM ASNS KIF21B STX1B XIRP1 FEN1 LONP1 TNNI1 STK38 OSTC U2SURP RTN1 SEMA3D SEMA3F NUP43 AIMP2 EPS8L2 OPTN DNAJC7 MGAT3 GMFB ABHD10 FIBIN STRA6 ATP2B4 VIPAS39 SUPT5H ACOT11 CNOT10 DCK DOP1A VDAC1 IDH3G UBE4B GLTP WDR17 ARL6 NELFE GSDME TUBGCP2 ASRGL1 API5 CSNK2A2 DMD NDUFB4 CLIC2 RAD23A THTPA CALY ATG4A WDR82 SF3A2 NBL1 SLC1A3 DDI2 DNAJC5 COX6B1 FYB1 SMARCA1 AFF4 RBP7 SPARC HNRNPA3 SORCS1 IPO4 KRT36 SCG3 TBL2 TPMT HBG1 LMNA SLC6A1 TMED10 HBA1 NRGN IGFALS DCPS ACP1 SMARCA4 SYP SCIN HNRNPUL1 PXN VAMP2 DNAJB9 PRKG1 FBXL18 DIS3L2 CEP250 STUB1 SLITRK3 COL1A2 KRT74 POLR2A PTPRT GCNT1 SGCD ME1 MAPK8IP3 BCAS3 STOM ADGRB2 PTP4A1 OXSR1 COL20A1 PTPRG MAP3K5 SLC4A8 NUCB2 WASF1 KYNU HMCN2 SYT1 ARFIP2 PCDHGA6 CALD1 BLVRB PACS2 COL14A1 PXK FGB NT5C PIN4 PPIL4 ATP5MF ANXA5 MAPK10 INPP1 CD46 SFXN1 CYRIA FCHO2 PLIN2 CRKL WSCD1 EFL1 SPESP1 SIRT2 WASHC5 CPSF7 SNAP23 CARHSP1 TMEM14C ECE1 FYCO1 CA10 CSRP3 MANSC1 PRSS8 ACADL MTCH2 CDS2 CASP1 ELP2 PHKA2 OSBPL11 TIMM13 SMTN SYNJ2BP DSTN TYMP RPLP2 INSR CTNNA2 NCEH1 MXRA5 SEPTIN10 TNFSF13B EPX RBBP7 CADM1 SEC16A PCDHA4 TRIP6 SRPX2 DNAJC17 MTA2 SUSD5 NCALD SULF1 TANGO2 CRBN SUPT16H CHAD DYNLRB1 LSAMP IMMT PUM1 TMEM263 UTP18 TMED8 BAG5 SLC25A5 CLTB ANK1 RAP2B MTHFS YIF1B PABPN1 HAAO AMPD1 TBCD PSMC3 GAR1 SYNE1 HEATR6 BPGM NAPRT FCMR CYBRD1 PDHA1 DNAJB6 UST RTBDN FKBP5 UQCRC2 CPOX SIGLEC16 PLXNB3 MAP1B EIF2B5 CRIPT SLC9A1 SLK QPCT RAPGEF2 GSTT2 RTN4RL1 KIT MIOS ST6GAL2 TES UACA TOMM34 SMC4 RPN2 STAU2 LYVE1 NMRK1 TWSG1 DPM3 ENPP6 CNOT1 CD163 GGT5 MSH6 MRC2 GRID2 ATP1A2 NUDT12 AP1S1 USP39 ADH1B ZNF830 EIF4G2 ALCAM CSNK1A1 GK FAM234B IQSEC2 PLXNA3 PSMD12 TBCEL TIPE3 UPF2 ADH4 AXL TPD52 CLTA S100A10 MECP2 TGFB1I1 PCDHB14 RHAG ATP1A1 WIPI2 BRINP1 ACSS2 CBFB ADGRL3 NXPH4 NEXN SLC4A1AP HBS1L S100A4 MARCO ENO3 ITGA6 TMEM106B CISD1 OGFOD3 ARPIN LYPLAL1 PKP2 WDR7 EFHD1 GCLC XPO5 ERFE TPRKB YOD1 JAML DMTN MMUT CAVIN3 PSMD2 XRCC1 ROBO4 NES HDGFL3 SEPTIN6 CASS4 GRIA3 BCAS2 IFIT5 FGA PPP2R5A SEC24A BTK ANKFY1 DCX PGAM2 SART1 HSD17B10 LNPEP ADGRB3 AASDHPPT SLC4A1 CKMT2 MYOT CDC42BPA SH3BP2 TSPO LZTFL1 STAT2 TSTD1 CFAP20 AKAP13 GOLIM4 CGGBP1 KLK6 ATP1B3 LRPPRC SERPINC1 DDR1 UCHL3 CANX STK3 GPD2 UBAP2L EPHA5 APOL2 AK1 RABL6 ANXA2 RAP1GAP2 PSD3 RHCE BCAP31 PGGT1B CRLF3 STEAP4 DYNLL2 SYNPO2 NDRG3 TRIP10 SFPQ OSCP1 PTP4A2 CPB2 COMMD4 ANGPTL7 CFDP1 FUNDC2 DHX38 ANXA4 CRIP1 EPHA6 PGPEP1 RUFY3 BBS1 CPZ ATP5PB DTNBP1 H2AX ARF5 GFM1 DSC2 AHSA1 PDGFA LRFN5 RNF11 FGG LUZP1 PFDN6 DNAJC9 PECR TMX3 MYL11 TIMP2 TNPO2 KPNA3 SMTNL1 ASPN SIRPA TRAPPC5 MXRA8 RAB43 VDAC3 CADM4 SRC HABP4 SPCS2 PLIN4 LGALSL SLURP2 TPM4 POSTN ATP5MG STC1 BLOC1S5 SLC47A1 GALNT4 SLC25A1 DLST PSPC1 SLC20A2 COX5B AFAP1 NMNAT3 KGD4 VWC2 ITPK1 CLASP2 TTC38 ARHGAP18 SLFN14 CKM SMPDL3B PDGFC NDUFS4 PA2G4 PURA EMD ABLIM1 SUMF2 ALOX5AP TECR RANBP3 CES1 ARFGEF2 AARS2 FKBP2 ACHE GSTT1 PRMT2 GNAI2 RIPK1 AMER2 VASP NDUFB3 LIPH CTSK CA8 CAPS HERC2 VRK1 KIAA0319 SUCLA2 CRYZL1 CC2D1B FLRT1 MCM2 TBK1 CYFIP2 SERPINA6 ADGRL1 PPM1F OCRL B3GALT6 TOR2A COXFA4 ELAC2 IFIT3 VMO1 IDH3B TMED9 PCYOX1L RAB34 MATN1 PARVG MAPK9 SEPTIN4 LRRFIP1 DDX24 PDGFRB BMP2K FSCN1 MPRIP GDF10 PDE12 LGI2 COLGALT1 EXTL1 GDF6 IFIT2 MYH13 RNPS1 HINT1 AGO2 BMP5 HAGH PPP1R8 FARP1 DZIP3 WNT4 CERS2 PPP2R5B SNTB1 NUP62 GOT1 PLCL2 SFRP2 PTK2B C1QBP PHF24 CNOT3 MEPE HNRNPA2B1 HBM LASP1 PENK NCOA7 ZYX PI16 MYCBP2 CPT1A GNG10 CUTA RBBP4 UBR1 ITIH2 H1-5 QKI TSNAX AQP4 IGSF10 MMAB FBP2 MCCC2 NOLC1 CBLN3 MOSPD2 IRGQ PSMD9 EHBP1 CEP152 NXPH1 SGTB DES LRRTM1 KERA SLC44A2 TMED3 CXCL10 DNMT1 WDFY1 ALYREF FAM107B PTGIS SPAG7 GCNT2 SULT1E1 NISCH LUC7L TARS3 ARR3 ATP1B2 CYP1B1 PITPNM1 MYBBP1A MDGA2 STIM1 PCBP3 DLG4 PEX5 GRIA1 MYL6B MYL1 PAWR SRXN1 RNASE6 SERPINA10 HSD17B12 SNX15 APOBR RUNX2 TGM2 HBQ1 JCAD SYNM ERI3 H2AZ1 IRAK4 HBB ITGB3 RAC1 ANXA6 SEMA6D FRRS1L PSMD3 SEC24C COMMD10 VCP FNBP1 HPF1 TUBB2B CMBL STK38L RPH3A CISD2 NAMPT NRAS TGS1 ELP6 CRAT POTEI DCAF6 LY75 DIRAS1 UQCR10 C19orf33 AGFG1 GNA11 ERMP1 ASDURF ATAD1 YKT6 CPA3 MLEC CAMK1D PEX19 TTLL12 GMPR2 OLA1 TMED5 UBE2H COCH PGRMC1 HDAC6 HVCN1 ANGPTL4 INHBE TFPI TLR2 WBP11 FXR2 ATP5F1C ARMC10 TMEM212 NBN SYF2 ADGRA3 TRIM33 CD151 PAK1 EIF2AK4 LAMP1 CPN2 MAG SLC41A3 DNAJA4 MYDGF SF3B3 NOL3 PYGM IZUMO4 UCHL5 CNTNAP3 EEF1A2 MGST1 ALDH1A2 NT5E NTS BAG3 LILRB4 ACSL3 AHNAK2 SEC61A1 PSMD14 LINGO1 SRSF4 NICOL1 SF3A3 HDAC1 SCP2 VDAC2 GAMT SRSF5 TRNT1 NDUFA2 NRXN3 SEMA6B AKAP12 ADSS1 GCC2 GNPDA2 DPP6 XPOT GGA3 HGF ATP1A4 SESTD1 ITGB1 RSL1D1 MAGOH MYO1E PARP9 IGLON5 DENND4C SGIP1 TRIM72 HNRNPF UBQLN2 GABARAPL1 APOA2 DIAPH2 ABCB1 APP MVD PTPRU STARD10 SYPL1 FAT2 NUDCD2 MELTF PHB2 ACP5 TREM2 RABEP1 ATG4B COMP VPS50 PPP1R1B VBP1 DCDC2 FMNL1 GP1BA SLC30A1 PLOD2 DNAJC10 FABP4 HDDC2 EXTL3 NRF1 WDSUB1 WIF1 COL4A5 RASGRP2 PRDX2 SAMD9L TXNL1 SEMG1 ACTN2 TXNDC5 MB ATP6V0A1 OGFRL1 TRIM21 AZU1 SUCLG1 SURF4 MDH1 SELP TPSB2 RPN1 PDIA4 ABRAXAS2 PGA4 AKR1C2 SH3BGRL2 STIP1 SNW1 MAP1A SLC26A2 TNNI2 SLC25A11 TNFAIP2 DNPEP CCDC91 HSPA1A OSBPL8 FRY PLCB1 DNAJB11 CAMK4 VPS26C DGCR2 DDX5 SSR4 DCLK2 GLDN INF2 PACSIN3 AGAP1 CDK1 AAMDC ARHGEF10 ADH1C GPT ALDH2 SF1 CDH9 KRT8 SNF8 RNH1 LUM USP5 BKGD GPX1 NDUFA9 PHAX GNAI3 ITGAV FABP7 MCM3 RBM4B DHRS11 CTSO COL1A1 FHL1 HP REPS1 CNN1 SRGN FRMD4B SEMA7A CUTC CSTF3 USP11 FAM3A GDF15 ITGA2B FKBP10 PLXNC1 LRIG2 CRLF1 SCARB2 NQO2 DR1 EIF4B ARL5B CRP ANXA3 DDOST UQCRC1 PLPBP MANEAL SMARCC2 PTBP2 EHD1 MFGE8 MFAP1 MTR PPP6R2 PPFIBP2 C2CD5 BID CCN2 OSBPL1A CHGB RANGAP1 PLEKHA6 PLP1 MAP2K3 G6PD PRKAR1B FGFR3 LINGO3 RAN LUC7L3 TENM1 GAB1 TNNC2 SEH1L TCEAL4 CYB5R3 KLK11 SEZ6L2 SBF2 RIPOR2 IGFBPL1 DOCK10 PTX3 SCYL2 ERO1A PCBD1 CD209 CNTFR RNF123 CA1 RER1 ITGA1 ENTPD5 TMEM167A PRPSAP2 POFUT3 CAMK1 C9 SLC2A3 PGM5 AK5 PHYHIPL SHH DLG3 PPP2R5D TNC MPP1 UBA6 HRC GTF2F2 KRT18 WFS1 FTL ACBD7 NCF2 ST6GALNAC5 SNRPF MAP7D2 SLC25A12 PDLIM3 CPED1 ERGIC1 SLC25A24 RANBP1
